Paper: PMC11203258
Gene lists read by software from the paper's tables and supplementary files (Rummagene). Names were converted to human gene symbols, whatever the organism studied; row order is not kept.

Column: curroncol-31-00254.nxml-Table_1-Genes_Prior_to_Lurbinectedin_Treatment
Genes (5): FOXA1, SDHC, ERG, MYCL, E2F3

Column: curroncol-31-00254.nxml-Table_1-Genes_after_Lurbinectedin_Treatment
Genes (5): MYCL, SOX10, E2F3, SDHC, ERG

Column: curroncol-31-00254.nxml-Table_2-Genes_Prior_to_Lurbinectedin_Treatment
Genes (5): TP53, TERT, MGA, STAT5B, WHR1

Column: curroncol-31-00254.nxml-Table_2-Genes_after_Lurbinectedin_Treatment
Genes (10): MGA, AMER1, ELF3, STAT5B, IRS2, FLT1, ERBB2, TP53, TERT, WHR1
